Paper: PMC9082946
Source: Rummagene, which extracts columns of genes from supplementary tables. Genes are given as human symbols even where the study used another organism, and not in the table's order.

Column: Data_Sheet_1.docx-0-Site
Caption: A total of 27 soil samples were collected in March, May, and August, respectively (**Supplementary Table 1**)  Click here for additional data file
Genes (6): C2 C3 C4A C5 CD1A CD1D
